Paper: PMC8792960
Gene lists read by software from the paper's tables and supplementary files (Rummagene). Names were converted to human gene symbols, whatever the organism studied; row order is not kept.

Column: Table_2.xlsx-Blad1-Gene_Symbol
Caption: We identified 68 significantly altered proteins ( **Supplementary Table 2**)  Click here for additional data file
Genes (68): ADH5, AHCY, ALDH3B1, ALOX15, AP1B1, APOD, APOE, ARSB, ATP5PB, ATP6V1A, BLMH, BRD9, BRI3BP, C4A, CAMLG, CAPNS1, CCDC102B, CDC42, CFL1, CLC, CLU, CNTN4, COMMD5, COX4I1, CSNK2A1, CSTA, CSTB, CTSD, CYBB, DCTN1, DDX39B, DYNLL2, EPX, FTL, GNB2, GNG5, H1-3, HNRNPA0, HNRNPDL, IMPDH2, IPO5, KHDRBS1, LOC102724023, LYZ, PDIA4, PGM2, PHGDH, PODNL1, PREX1, PRG4, PRSS3, PSMB2, PSMD1, RAB14, RPS10, RTN3, S100A11, SAR1A, SERPIND1, SH3GLB1, STEAP4, THEMIS2, TPM4, UNC13D, VAV1, VPS35, WDR44, YWHAH
